Gene lists read by software from the paper's tables and supplementary files (Rummagene). Names were converted to human gene symbols, whatever the organism studied; row order is not kept.

Genes (200): ACAD10 ACTL6A ADSL ANP32E BID BLOC1S5 BOD1 BUB3 CCDC9 CDK2AP1 CENPH CEP83 CFDP1 CHAF1A CHAF1B CRCP CSTF1 CSTF2 CSTF3 CWC15 DAP DAXX DDX42 DHX16 DHX8 DMTF1 EFS ELAC2 ERI1 EXOSC1 FKBP9 FMC1-LUC7L2 GADD45GIP1 GAR1 GPS2 GTF2F2 GTF3C6 HAUS4 HCFC1 HDAC2 HDAC3 HMG20B HMGN1 HNRNPC HSF2 IFT74 ISG20L2 ITFG2 KDM1A KPTN LARP7 LSM2 LUC7L3 MAF1 MAML1 MAX MCM4 MED4 MIER3 MPHOSPH6 MRE11 MRPL11 MRPL13 MRPL14 MRPL15 MRPL17 MRPL2 MRPL32 MRPL39 MRPL4 MRPL45 MRPL49 MRPL53 MRPL55 MSH2 MSI1 MTAP MTHFSD MTREX NAP1L1 NFATC3 NFATC4 NFYA NSMCE2 NSRP1 NUP37 NUP43 NUP58 NUP62 PABPN1 PARD3 PCNA PHF10 PHRF1 PMM2 PNKP POGLUT1 POGLUT2 POLD1 POLD2 POLD3 POLR1D POLR2E POLR2H POLR3A POLR3C POLR3D POLR3F POLR3K PPIH PPIL4 PQBP1 PRMT6 PRPF31 PRPF39 PUF60 PUS7 QTRT1 QTRT2 RAD9A RAVER1 RB1 RBBP4 RBBP7 RBM23 RBM28 RCC2 RFC4 RNASEH2A RNPC3 RPA2 RPS12 RTCB RTRAF RUVBL1 RUVBL2 SAE1 SCAF1 SDE2 SF1 SF3A3 SF3B2 SGF29 SKA3 SMARCE1 SNRPD1 SNRPD2 SNRPF SREK1 SRSF3 SRSF5 SYNCRIP TBL1X TBL1XR1 TBL1Y TEAD2 TEAD4 TIMELESS TIPIN TLK2 TOX3 TOX4 TRNAU1AP TTC4 U2AF2 UBA2 UBE2I UGDH VPS37B WRAP53 WTAP ZC3H18 ZC3HC1 ZNF100 ZNF136 ZNF141 ZNF184 ZNF28 ZNF284 ZNF320 ZNF43 ZNF430 ZNF454 ZNF468 ZNF486 ZNF526 ZNF568 ZNF600 ZNF616 ZNF716 ZNF726 ZNF735 ZNF737 ZNF761 ZNF808 ZNF813 ZNF816 ZNF845 ZNF93 ZNHIT3
Column: 41467_2023_44300_MOESM5_ESM.xlsx-Sheet1-Archer_SHHa
Caption: molecular subtype, we generated a signature of 100 marker genes (see Methods) (Supplementary Data **2**)  Supplementary Data 2

Genes (199): ABCB1 ABCB4 ABHD17C ABLIM1 ABR ACSL6 ACSS1 ADAM22 ADD1 AFAP1L2 AGAP2 AHCYL1 AHCYL2 ALAD ALDH1L1 ANK1 ANK2 ANKS1B ANXA3 AP3S2 ARFGEF3 ASTN1 ATP12A ATP1A1 ATP1A2 ATP1A3 ATP1B2 ATP2B2 ATP6V0A1 ATP6V0D1 ATP9A BAALC BLTP1 BRINP1 BSN CADM2 CADM3 CADPS2 CAMK2A CAMK2B CAMK2D CAMK2G CAMK4 CASKIN1 CD47 CHL1 CLCN4 CLEC16A CLU CNKSR2 CNTN1 CNTNAP1 COMTD1 CPEB2 CPEB3 CSNK1G2 CSNK1G3 CTNNB1 CYFIP2 CYRIA DCUN1D3 DIP2B DLG2 DLG4 DMTN DMWD DNM1 DNM3 DPP6 EHD2 EHD3 EPB41L1 EPB41L3 EPHX1 FAM131B FAM171B FARP1 FMN2 FMNL2 FRMD5 GABBR1 GAS7 GNA12 GNAI1 GNAI2 GNAO1 GNAQ GNAT3 GNB1 GNB2 GNB4 GRIA1 GRIA2 GRIA4 GUCY1A2 GUCY1B1 HPCAL4 IQSEC1 IQSEC3 ITM2C KAZN KBTBD11 KCNIP4 KIAA0513 LGI1 LIN7A LIN7B LMTK2 LSAMP LY6H MACF1 MCF2L MINDY2 MINK1 MPP2 MRAS MTSS2 MYO5A NCDN NDRG4 NEBL NLGN2 NOS1AP NRXN3 NTM OXR1 PALM PCDH1 PCDH9 PCDHA1 PCDHA4 PCDHA5 PCDHAC1 PCDHGA10 PCDHGA11 PCDHGA12 PCDHGA2 PCDHGA5 PCDHGA6 PCDHGA7 PCDHGB6 PCDHGC4 PCLO PHYHIP PIP5K1C PPFIA1 PRKCA PRKCH PTPRD RAB30 RAP1A RAP1B RAPGEF4 REEP2 RETSAT RGS17 RPS6KA2 RPS6KA6 SCAMP1 SCAMP5 SEPTIN1 SGIP1 SH3BGRL2 SIRT2 SLC1A2 SLC43A2 SLC6A1 SLC9A7 SNAP91 SNCA SNX27 SPHK2 SPTAN1 SPTB SPTBN1 STX1B SV2A SYN1 SYNGAP1 SYNJ1 SYP SYT1 SYT2 SYT5 TANGO2 TAOK2 TLN2 TMEM163 TMEM9B TMOD2 TNR TOM1L2 TRIM2 TRIM3 TRIM9 TTC9 USP12 USP46 VAMP3
Column: 41467_2023_44300_MOESM5_ESM.xlsx-Sheet1-Archer_SHHb
Caption: molecular subtype, we generated a signature of 100 marker genes (see Methods) (Supplementary Data **2**)  Supplementary Data 2

Genes (199): AHCY ALG6 ALKBH2 AMMECR1 ANO6 ARHGEF39 ASPM ATAD2 ATF5 ATIC ATP13A3 AUNIP AURKA BAIAP2L1 BIRC5 BLM BORA BRCA2 BRIP1 BRIX1 BTG3 BUB1B C5orf34 CABS1 CCDC15 CCDC150 CCNB1 CDC20 CDC23 CDC25C CDC7 CDCA5 CDCA8 CENPA CENPE CENPL CENPQ CHEK2 CHRDL1 CIP2A CNIH4 CPSF3 CRY1 CTBS DAP3 DARS2 DBF4 DDOST DDX18 DEPDC1 DEPDC1B DGAT2 DIAPH2 DIAPH3 DKC1 DPH2 E2F8 ECT2 EIF3I EIF4EBP1 ELOA ERCC6L ESPL1 EXO1 EXOSC8 FANCI FBXO43 FLVCR1 GEN1 GMNN GNL2 GTPBP8 GXYLT1 H2AC11 HAUS6 HEATR1 HERC5 HJURP HMGB2 HMGXB4 HMMR IARS2 IQGAP1 ITGB3BP ITPRIPL1 KIF14 KIF23 KIF24 KIF2C KNTC1 LAPTM4B LRR1 LSM5 MAD2L1 MAGOH MAGT1 MAP3K15 MASTL MBOAT1 MCM2 MELK MGME1 MND1 MORC4 MTFR2 MTHFD1 MTIF2 NCAPH NDC1 NDC80 NEK2 NEMP1 NPM1 NUF2 NUP133 NUP155 NUP205 OIP5 ORC1 PALS1 PARPBP PAWR PBK PCLAF PDIA5 PDIA6 PHF10 PHGDH PLS1 PNPLA3 POLD2 POLE2 POLE4 POLQ POLR1E POLR1H PPAT PPIH PRDX4 PRDX6 PRPS1 PRPS2 PRR11 PSMA5 PTTG1 PUM3 PYCR1 QTRT2 RAD51AP1 RAD54L RBBP8 RBM15 RFC4 RGS16 RLN2 RPL39L RRM2 SASS6 SEH1L SGO2 SHCBP1 SINHCAF SKA1 SKA3 SKP2 SLC16A1 SLC39A1 SLC7A1 SNRPD1 SPRTN SRSF10 SSR4 STIL TAF1B TAF4B TARS1 TBL1X TMEM177 TMEM185B TMEM64 TOM1L1 TOMM20 TRIP13 TTF2 TTK UCK2 UMPS URB2 USP39 UTP15 WDCP WDHD1 WDR12 WDR3 WDR36 XPO5 YRDC ZBTB5 ZYG11A
Column: 41467_2023_44300_MOESM5_ESM.xlsx-Sheet1-Consensus_SHH-3
Caption: molecular subtype, we generated a signature of 100 marker genes (see Methods) (Supplementary Data **2**)  Supplementary Data 2

Genes (192): ADGRL2 ADPRHL1 ADRA1A AGAP1 AKAP5 ALPK1 AMIGO2 AMOTL2 ANKRD34C ANKRD44 ANKRD55 APC ARHGAP28 ASB9 ASIC1 ATOH8 ATP7B B3GALT2 BCL11B BCL2 BEST4 BZW2 CACNB1 CASQ2 CBLN1 CCDC196 CCM2L CD8A CDH24 CDH7 CHODL CHRM3 CMTM7 CNTN2 CNTN5 COTL1 CSMD2 CTTNBP2NL DIPK1B DISP3 DLX5 DOCK10 DOK5 DUSP4 DYNC1LI1 EBF2 EDIL3 EFNA2 EFNB2 ENOX1 EPHA5 EPHA7 EREG ESRRG EVI5L FA2H FAM13C FAM81B FARP1 FBN2 FGF19 FRMD5 FSTL4 FZD8 GAB3 GALNT14 GALNT18 GALNT2 GALNTL6 GARIN2 GDPD5 GFPT2 GFRA2 GNA14 GPD1 GPX2 GRHL1 GRIN2B GRIP1 HECW1 HMGA2 IGDCC3 IGF2BP3 IMPDH1 ISLR2 ITPR3 KCNIP4 KIAA0930 KIDINS220 KIF21B KIF3C KLHL13 KLHL29 KLHL36 KLHL7 LBH LDLRAD4 LHX8 LIN28B LNX1 LRRTM4 LRWD1 LZTS1 MAPK9 MCTP1 MOB3B MPPED2 MUC19 NAB1 NDST4 NEFM NEUROD6 NEUROG2 NHLH2 NLN NOL4L NTRK1 NTSR1 NUDT4 NXN OLIG3 PARM1 PBX3 PCDH15 PCDH7 PDRG1 PELI2 PGCKA1 PGF PHF20L1 PLK3 PMAIP1 PPP1R14C PPP1R18 PPP1R1C PRDM1 PROS1 RAB15 RASAL2 RASSF4 RELL1 RGMB RGS8 RHBDF1 RTN4RL1 RTP5 RYR3 SEMA4C SH3BGRL2 SH3KBP1 SHISA2 SHISAL1 SLC1A4 SLC22A15 SLC6A3 SLIT1 SLITRK2 SOCS2 SPRY3 ST6GALNAC2 ST8SIA2 ST8SIA4 STRIP1 STUM TAC1 TAFA5 TANC2 TCP10L TMEM169 TMEM196 TMEM255B TMEM71 TMPRSS6 TMTC2 TP53BP1 TRH TSHZ1 TSPAN13 TTC9 UBE2O VASH2 WDFY4 WDR4 XKR7 ZCCHC18 ZIC5 ZNF154 ZNF250 ZNF35 ZNF804B ZNRF1 ZSWIM6
Column: 41467_2023_44300_MOESM5_ESM.xlsx-Sheet1-Consensus_SHH-1
Caption: molecular subtype, we generated a signature of 100 marker genes (see Methods) (Supplementary Data **2**)  Supplementary Data 2

Genes (185): ABCB8 ACACB ACAD10 ADAM8 ADAMTS13 ADGRD2 ADSS1 AGBL4 AK8 ANKDD1A AOPEP APH1B ARHGEF19 ARMH1 ARRDC1 ASIC3 ATP2A3 C1QL1 C3orf22 C5 CABP1 CAMKK1 CAPN7 CATSPERT CCDC17 CCDC191 CCDC30 CCDC34 CCDC88C CCND1 CD207 CDK20 CDNF CFAP43 CFAP53 CFAP54 CFAP77 CHRNE CLEC4F CPNE2 CTPS2 CYP3A5 DDX31 DHRS12 DNAH10 DNAH2 DNAI7 DPP4 DRC10 DUSP22 DZANK1 EEF1AKMT1 EFCAB6 EFHC1 EMID1 ENO4 EPHA10 FAAH FAM227B FBXL13 FBXO4 FBXW8 GCGR GCM1 GLI1 GPR68 GRID1 GRK6 HDAC4 HEMK1 HOXA2 HOXA3 HOXA9 HOXC4 HSD17B3 HYDIN IQCH IQCK KATNAL2 KCNMA1 KIF27 KITLG KLRG1 LAMB4 LCAT LCNL1 LPXN LRIT3 LRRC27 LRTOMT MAST4 MDH1B MOGAT1 MORN1 MTRFR MYCBPAP MYH7B MYO15B NCBP3 NCKAP5L NEK11 NEK3 NFAM1 NFATC1 NUP153 ODAD4 OPHN1 PAAF1 PACRG PACRGL PACSIN2 PAN2 PCDHB10 PCDHB13 PCDHB9 PDCD4 PDE2A PHF19 PLCXD3 PLD2 PNMT PPIL6 PPM1N PPP1R1B PRIMA1 PRKN PRMT2IP PSD2 RAB34 RAB36 RALGAPA2 RFX1 RGR RIBC1 RNF32 RPS6KA5 RRH RSPH1 RSPH14 RUNX3 RXRA SAYSD1 SFRP5 SIM2 SLC12A4 SLC13A5 SLC35D2 SLC6A11 SOX6 SPACA9 SPAG16 SPEF2 ST8SIA1 STK32C SYTL2 TCTN1 TEKT1 TLE6 TMEM107 TMEM116 TMEM53 TMEM67 TMPRSS5 TPPP3 TRAFD1 TSHZ3 TTC21A TTC23L TXNRD3 UCN UNC13D UROC1 VWCE WDR31 ZDHHC1 ZNF226 ZNF236 ZNF25 ZNF274 ZNF397 ZNF480 ZNF555 ZNF688 ZNF76 ZSCAN1
Column: 41467_2023_44300_MOESM5_ESM.xlsx-Sheet1-Consensus_SHH-4
Caption: molecular subtype, we generated a signature of 100 marker genes (see Methods) (Supplementary Data **2**)  Supplementary Data 2

Genes (198): ABCG4 ABHD2 ACHE ACSL6 ADAMTS16 ADORA1 AFAP1L2 AGAP2 AGT ALS2 ARHGAP26 ARHGAP44 ARPP21 ARSJ ART3 ASS1 ATP1B2 ATP2B3 BDNF BMAL1 C5orf46 CA10 CA11 CA4 CACNB4 CAMK2B CAMKK2 CAMSAP3 CBLN3 CCKBR CDYL2 CES4A CHRM2 CHRNA6 CHRNB3 CKMT2 CLSTN3 CNTNAP1 COBL COL27A1 CPEB3 CRTAM CRYM DIP2B DIRAS2 DKK3 DNM1 DOC2B DUSP3 EEF1A2 EGR4 ENDOD1 EPHA1 FABP3 FAT2 FBXW7 FGF12 FLT3 FSTL5 GABARAPL1 GABBR2 GABRA4 GABRA6 GABRD GADL1 GAS7 GCNT1 GFOD1 GIT2 GLS2 GPR158 GPR83 GRAMD1B GRIN1 GRM1 HEATR4 HERC3 HS3ST1 HTR5A IGSF9B IL16 INPP5J IQSEC3 JAZF1 JPH1 KCNA1 KCNC1 KCNC3 KCNIP2 KCNK1 KCNN2 KCNQ3 KIAA0513 LDLRAP1 LGI1 LGI3 LINGO3 LRP1B LRRC3B LURAP1 MAP6D1 MAPKBP1 MEF2A MICAL2 MOCOS MPP3 MPP7 MTUS2 MYO5A NAP1L2 NEBL NEIL1 NEU1 NEURL1 NHSL2 NPAS2 NPNT NRG4 NRXN3 NSF OGDHL OPRM1 OSBP2 PACSIN1 PAG1 PATJ PCLO PCP4L1 PDE4B PHYHIP PIP5K1B PITPNM3 PKIB PKNOX2 PORCN PPP1R1A PRR16 PTK2B PTPRR RAB37 RAB3IP RAPGEF4 RASGRF1 RHBG RIMS1 RYR2 SAMD12 SCN1B SCN2A SCN2B SEL1L3 SEZ6 SFXN3 SGPP2 SGSM1 SLC17A7 SLC26A8 SLC35F4 SLC36A1 SLC60A1 SLC6A17 SLC7A8 SLC8A3 SLITRK4 SMPD1 SOCS1 SPRYD3 SPTB STIM1 STK10 STX1B SYN1 SYN2 SYNE1 SYNPR SYP SYT12 SYT3 SYT9 TENM1 TESK2 TMC7 TMEM132E TMEM266 TNR TRABD2A TRANK1 TSPOAP1 TTC39B TTLL11 TUBA4A TUBB4A TYRO3 USP2 VSNL1 WSCD2 ZNF385B ZP2
Column: 41467_2023_44300_MOESM5_ESM.xlsx-Sheet1-Consensus_SHH-2
Caption: molecular subtype, we generated a signature of 100 marker genes (see Methods) (Supplementary Data **2**)  Supplementary Data 2

Genes (49): ADAMTS7 ADGRA3 ADRA1A AFDN ANO6 ARHGAP11A BCL11B BNC2 BZW2 CACNA2D2 CCNB1 CDC25C CDC6 CHEK2 DOCK1 DRGX EBF2 FZD8 GPR63 H1-3 IL17RD KIF24 KIF2C KRT17 L3MBTL3 LRRC18 MBNL3 NDE1 PABPC4 PARP4 PDGFA PRELID2 RBMX RGMB RHOBTB1 SLIT1 SMARCC1 SPATA12 ST8SIA4 STARD13 STK24 TBR1 TGIF1 TGM3 TICRR VSTM4 WDFY4 WEE1 ZNF217
Column: 41467_2023_44300_MOESM5_ESM.xlsx-Sheet1-Korshunov_TCL1
Caption: molecular subtype, we generated a signature of 100 marker genes (see Methods) (Supplementary Data **2**)  Supplementary Data 2

Genes (50): AFAP1L2 AGAP2 AMIGO1 ATP2B2 CACNA1I CACNB4 CAMKK2 CHN2 CHRM2 COBL CREG2 DNM1 DOC2B EGR4 EML6 ETV1 GABBR2 GABRD GFOD1 GPLD1 HCN2 INPP5J IRAG1 KCNC1 KCNJ9 KCNT1 KIRREL3 KLHL3 MLXIPL MYLK3 NPNT PANX2 PKIB PRAG1 PTK2B PTPRR RASGEF1A RHPN2 SGSM1 SLC60A1 SLC6A7 SPTB SPTBN4 STX1B TMC7 TMOD1 TRABD2A TTLL11 TUBA4A VSNL1
Column: 41467_2023_44300_MOESM5_ESM.xlsx-Sheet1-Korshunov_TCL2
Caption: molecular subtype, we generated a signature of 100 marker genes (see Methods) (Supplementary Data **2**)  Supplementary Data 2

Genes (198): ANLN ANP32E APOLD1 ARHGAP11A ARHGAP11B ARHGEF39 ARL6IP1 ASF1B ASPM ATAD2 AURKA AURKB BIRC5 BLM BRCA1 BRCA2 BRIP1 BUB1 BUB1B C21orf58 CCDC18 CCNA1 CCNA2 CCNB1 CCNB2 CCNF CDC20 CDC25C CDC45 CDCA2 CDCA3 CDCA5 CDCA8 CDK1 CDKN3 CDT1 CENPA CENPE CENPF CENPH CENPK CENPL CENPM CENPN CENPU CENPW CEP152 CEP55 CHEK2 CIP2A CIT CKAP2 CKAP2L CKAP5 CKS1B CKS2 CLSPN DBF4 DDX39A DEK DEPDC1 DEPDC1B DHFR DIAPH3 DLGAP5 DTYMK E2F7 ECT2 ESCO2 ESPL1 FANCD2 FANCI FBXO5 FOXM1 GAS2L3 GTSE1 H1-10 H1-2 H1-3 H1-5 H2AC11 H2AC12 H2AC13 H2AC14 H2AC16 H2AC17 H2AC20 H2AX H2AZ1 H2AZ2 H2BC9 H3C2 H3C3 H3C7 H3C8 H4C3 H4C8 HJURP HMGB1 HMGB2 HMGB3 HMGN2 HMMR IQGAP3 KIF11 KIF14 KIF15 KIF18A KIF18B KIF20A KIF20B KIF22 KIF23 KIF2C KIF4A KIFC1 KNL1 KNSTRN KPNA2 LDHA LMNB1 LMNB2 MAD2L1 MCM10 MELK MIS18BP1 MKI67 MND1 MXD3 MYBL1 MYBL2 MZT1 NCAPD2 NCAPG NCAPH NDC80 NDE1 NEK2 NMU NUCKS1 NUF2 NUSAP1 OIP5 ORC6 PARPBP PBK PCLAF PCNA PIF1 PIMREG PKMYT1 PLK1 PLK4 POC1A POLQ PRC1 PRR11 PSRC1 PTTG1 RACGAP1 RAD21 RAD51AP1 RRM1 RRM2 RTKN2 SACK1D SAE1 SAPCD2 SGO1 SGO2 SHCBP1 SKA1 SKA3 SMC2 SMC4 SPAG5 SPC24 SPC25 STIL TACC3 TICRR TK1 TMPO TOP2A TPX2 TRIP13 TROAP TTK TUBA1B TUBB TUBB4B TUBB6 TYMS UBE2C UBE2S UBE2T WDR62 ZWINT
Column: 41467_2023_44300_MOESM5_ESM.xlsx-Sheet1-Riemondy_A1
Caption: molecular subtype, we generated a signature of 100 marker genes (see Methods) (Supplementary Data **2**)  Supplementary Data 2

Genes (193): ADGRV1 AHCTF1 AHI1 AMH ANKRD11 ANKRD36C ANLN APOLD1 ARHGAP11A ARHGAP11B ARHGEF10 ASPM ATAD2 ATAD5 BARD1 BLM BRCA1 BRCA2 BRIP1 BUB1B C21orf58 CASP8AP2 CCDC14 CCDC150 CCNE2 CCNL2 CDC25A CDCA5 CDCA7 CDK1 CDK5RAP2 CENPE CENPF CENPK CENPO CENPU CEP128 CEP135 CEP152 CEP192 CEP78 CHAF1A CHEK1 CHTF18 CIP2A CIT CLN6 CLSPN CNTLN CPAP CPNE7 DDX11 DDX39B DGCR8 DIAPH3 DNA2 DNMT1 DOT1L DSN1 DTL E2F1 E2F2 E2F3 E2F7 E2F8 ESCO2 EXO1 EZH2 FAM111B FANCA FANCB FANCC FANCD2 FANCI FBXO5 FOXM1 FUS GEN1 GIGYF1 GJC1 GTSE1 HELLS HJURP HMGB2 HNRNPA2B1 HNRNPU ILF3 IPO9 IQGAP3 KIF15 KIF18B KIFC1 KNL1 KNTC1 LIG1 MASTL MCM10 MCM4 MCM8 MIS18BP1 MKI67 MLLT6 MMS22L MNS1 MPHOSPH9 MT-ND6 MXD3 MYBL1 MYBL2 MYO19 NASP NCAPD3 NCAPG NCAPG2 NEMP1 NFATC2IP NKTR NSD2 NUF2 ORC6 PAXBP1 PAXIP1 PCLAF PCM1 PHIP PKD1 PLK4 POLA1 POLD1 POLD3 POLE POLQ PRC1 PRRC2B RAD51AP1 RAD51D RAD54L RAI1 RBL1 RECQL4 RIF1 RRM2 RTKN2 RTTN SFI1 SFPQ SHCBP1 SHMT1 SLC20A1 SMC2 SMC4 SMC5 SPAG5 SPC24 SPC25 SPEN SREBF1 SRRM2 SRSF10 SRSF11 STARD9 STIL SUGP2 SYNE2 TACC3 TANC1 TCERG1 TERT TICRR TIMELESS TMPO TNFRSF13C TONSL TOP2A TOP3A TRA2B TTF2 TUBGCP3 UHRF1 UHRF2 WDR62 WDR76 WDR90 WEE1 XPO1 XRCC2 ZGRF1 ZNF107 ZNF331 ZNF367 ZNF492 ZNF519 ZWINT
Column: 41467_2023_44300_MOESM5_ESM.xlsx-Sheet1-Riemondy_A2
Caption: molecular subtype, we generated a signature of 100 marker genes (see Methods) (Supplementary Data **2**)  Supplementary Data 2

Genes (191): ALDH1A3 ANGPTL2 ANXA5 APEX1 APRT ARLN ATOH1 ATP5F1D ATP5MC1 ATP5MC2 ATP5ME ATRAID B2M BTF3 C1QBP C1QL1 CALCB CALR CCND1 CD63 CD81 CDC42EP4 CDK2AP1 CHCHD10 CNBP COMMD6 COMT COXFA4 CPE CRIP2 CRYAB CXCR4 DAD1 DDOST DMRTA1 DNAJC19 DNPH1 EBPL EEF1A1 EIF3E EXOC3L1 FAM162A FAU FOXS1 GADD45GIP1 GCSH GLUL GNG5 GRIN2A GSTP1 HES6 HHIP HIGD2A HLA-E HSD11B2 HSP90AB1 IFI6 ITIH1 KRT10 LAP3 LAPTM4A LDHB LRPAP1 LTC4S METRN MGP MID1IP1 MIMS2 MRPL11 MRPL40 MRPS26 NACA NDUFB5 NHP2 NPM1 NRIP2 NSA2 OST4 OSTC PABPC1 PDGFA PGM1 PHB1 POLR2L PPIB PRDX4 PRDX6 PTGDS RACK1 RASD1 RNF7 RPL10 RPL10A RPL11 RPL13 RPL13A RPL15 RPL17 RPL18 RPL18A RPL19 RPL21 RPL22 RPL22L1 RPL23 RPL23A RPL24 RPL26 RPL27 RPL27A RPL28 RPL29 RPL3 RPL30 RPL31 RPL32 RPL34 RPL35A RPL36 RPL36A RPL36AL RPL37 RPL37A RPL38 RPL39 RPL4 RPL41 RPL5 RPL6 RPL7 RPL9 RPLP0 RPLP1 RPS10 RPS11 RPS12 RPS13 RPS14 RPS15 RPS15A RPS16 RPS18 RPS19 RPS2 RPS20 RPS23 RPS25 RPS26 RPS27 RPS27A RPS28 RPS29 RPS3 RPS3A RPS4X RPS5 RPS6 RPS7 RPS8 RPS9 RPSA RSL1D1 SBSPON SDC2 SERPINF1 SFRP1 SFRP5 SMIM26 SNRPB SNRPE SNU13 SNX3 SOD1 SOX2 SOX9 SPARC SPHK1 SPNS2 STOML2 THYN1 TIMM13 TMEM256 TMEM98 TOMM7 TPT1 TRMT112 TSPO UFC1 UQCRB UQCRH ZFP36L1
Column: 41467_2023_44300_MOESM5_ESM.xlsx-Sheet1-Riemondy_B1
Caption: molecular subtype, we generated a signature of 100 marker genes (see Methods) (Supplementary Data **2**)  Supplementary Data 2

Genes (199): ACTG1 ALKBH7 ATP5F1E ATP5MC2 ATP5MF ATP5MG ATP5MJ ATP5MK ATP5PF ATP5PO ATP6V1F BBLN BRK1 BTF3 C12orf57 CCNI CFL1 CHCHD2 CIAO2B CIRBP COMMD6 COPS9 COX4I1 COX5B COX6A1 COX6B1 COX6C COX7A2 COX7A2L COX7B COX7C COX8A COXFA4 CUTA DCTN2 DYNLRB1 DYNLT1 EDF1 EEF1A1 EEF1B2 EEF2 EIF1 EIF3E EIF3F EIF3G EIF3H EIF3K EIF3L ELOB FAU FTH1 FTL GAP43 GAPDH GNAS GNG3 GUK1 H3-3A HINT1 HNRNPA1 LDHB LSM7 MARCKSL1 MLLT11 MT-CO1 MT-CYB MT-ND1 MYL6 MYL6B MZT2B NACA NDUFA11 NDUFB11 NDUFB4 NDUFB8 NDUFS5 NICOL1 NNAT NOP53 NPM1 NSA2 OAZ1 OST4 PEBP1 PFDN4 PFDN5 PHB2 PPA1 PPDPF PPP1R14B PRDX1 PRDX2 PRDX5 PTMA PTMS RACK1 RPL10 RPL10A RPL11 RPL12 RPL13 RPL13A RPL14 RPL15 RPL17 RPL18 RPL18A RPL19 RPL21 RPL22 RPL23 RPL23A RPL24 RPL26 RPL27 RPL27A RPL28 RPL29 RPL3 RPL30 RPL31 RPL32 RPL34 RPL35 RPL35A RPL36 RPL36A RPL36AL RPL37 RPL37A RPL38 RPL39 RPL4 RPL41 RPL5 RPL6 RPL7 RPL7A RPL8 RPL9 RPLP0 RPLP1 RPLP2 RPS10 RPS11 RPS12 RPS13 RPS14 RPS15 RPS15A RPS16 RPS17 RPS18 RPS19 RPS2 RPS20 RPS21 RPS23 RPS24 RPS25 RPS27 RPS27A RPS28 RPS29 RPS3 RPS3A RPS4X RPS4Y1 RPS5 RPS6 RPS7 RPS8 RPS9 RPSA SERF2 SLC25A6 SNRPD2 SRP14 SSR4 STMN1 STMN2 SUMO2 TBCA TMA7 TMEM258 TMSB10 TMSB4X TOMM7 TPT1 TUBB TUBB2B TXN UBA52 UBL5 UQCR11 UQCRB UQCRH VDAC2 YBX1
Column: 41467_2023_44300_MOESM5_ESM.xlsx-Sheet1-Riemondy_B2
Caption: molecular subtype, we generated a signature of 100 marker genes (see Methods) (Supplementary Data **2**)  Supplementary Data 2

Genes (187): AAK1 ACAP3 AFDN AKAP9 ANK3 ANKRD36 ANKRD36B ANKRD36C APBA2 ARGLU1 ARID1B ARK2C ARL5B ATRX AUTS2 BAZ2B BICD1 BOD1L1 BPTF BRSK2 CACNA1A CALD1 CBFA2T2 CCDC88A CCNL2 CELF1 CHD7 CHD9 CLASP2 CLK1 CSNK1G3 DDX17 DDX5 DIP2A DMTF1 DNAJB1 DOCK4 DST DTX3 DUSP11 DYNC1H1 ECHDC2 EFS EXOC7 FLCN FNBP4 FRMD4A FUS GAK GIGYF1 GOLGA4 GOLGA6L9 GOLGA8A GPALPP1 GPS2 GRIA2 GRIK2 GSE1 GTF2I HARS1 HERC2 HNRNPA2B1 HNRNPH1 HNRNPU IFT38 ILF3 JMJD1C KALRN KANSL1 KIDINS220 KIF1B KIF5C KLHL28 KMT2A KMT2C KMT2E LENG8 LIAS LMBR1L LUC7L LUC7L3 MACF1 MAP1B MAP2 MAP4K4 MAP6 MAPK10 MBD5 MCF2L MDM4 MSI2 MT-ATP6 MT-CO1 MT-CO2 MT-CO3 MT-ND1 MT-ND4 MYEF2 MYT1L N4BP2L2 NAIP NCOA1 NFASC NFIB NKTR NME6 NOVA1 NPEPPS NPIPB5 NRXN1 NSD3 NTRK3 OGA ONECUT2 PAFAH1B2 PAX6 PAXBP1 PCSK7 PGAP1 PHF14 PHF20L1 PHIP PIK3R1 PKD1 PLXNA3 PNISR PNN POGZ POU2F1 POU2F2 PPFIA2 PRRC2B PRRC2C PTPRD PXDN RBFA RBM25 RBM33 RBM39 RBM5 RBM6 RERE RGS12 ROBO2 SCARB2 SEMA6A SFPQ SHPRH SMG1 SNRNP70 SON SOX11 SPAG9 SPG7 SRGAP3 SRRM2 SRSF11 STK4 SUN1 SYNE2 TCF4 TIA1 TM2D1 TMEM184B TNRC6A TNRC6B TRIO TRNAU1AP TTC3 TUT4 UBR5 ULK1 USP46 USP9Y VPS13C VPS4B WDFY3 WSB1 ZBTB20 ZBTB8A ZKSCAN1 ZMYM2 ZNF207 ZNF292 ZNF638 ZNF91 ZRANB2
Column: 41467_2023_44300_MOESM5_ESM.xlsx-Sheet1-Riemondy_C1
Caption: molecular subtype, we generated a signature of 100 marker genes (see Methods) (Supplementary Data **2**)  Supplementary Data 2

Genes (198): ACTB ACTG1 ADGRG1 AFAP1 ANK3 ANKS1B APC APLP1 ARG2 ARL6IP5 ASIC1 ATCAY ATL1 ATP1A3 ATP6V0B ATP6V1F ATP6V1G1 BASP1 CADM3 CALM1 CALM2 CCDC112 CCNI CD200 CD24 CDK5R1 CDKN1C CDKN2D CELF3 CELF4 CFAP298 CFL1 CIAO2B CKB CNR1 CNTFR CNTN2 CORO2B CRMP1 CXADR CXXC5 DBN1 DCTN2 DCTN3 DCX DDAH2 DISP2 DISP3 DNER DPYSL2 DPYSL3 DTD1 DUSP8 DYNC1I2 DYNLRB1 DYNLT1 EDIL3 EEF1A2 EFNA3 ELAVL2 ELAVL3 ELAVL4 ENO2 EPS8L1 ERBB4 FAM89B FEZ1 FNBP1L FYN GABBR2 GAP43 GDI1 GLRX GNAS GNG2 GNG3 GPC2 GPM6A H3-3B IER5L INA INSM1 JPT1 KCNIP4 KCNQ3 KIDINS220 KIF21B KIF3C KIF5C KLC1 KLF7 KLHL35 L1CAM LBH LINGO1 LRRN3 LURAP1L MAGED2 MAP1B MAP1LC3A MAP1LC3B MAP2 MAPT MARCHF1 MARCKS MARCKSL1 MFAP2 MLLT11 MYL6 MYT1 NACAD NEUROD1 NEUROD2 NEUROD6 NHLH1 NHLH2 NICOL1 NNAT NOVA2 NREP NSG1 NSG2 OCIAD2 OPTN PARM1 PCSK1N PKIA PLPPR3 PPP1R14B PPP2R5B PRDX5 PRPH PTMS RAB3A RBFOX2 RCAN2 RIMS3 RRAD RTN1 RTN4 SARAF SCG3 SCG5 SCRT1 SCRT2 SEPTIN3 SERINC1 SEZ6L2 SGTB SH3BP5 SHF SNCB SNN SNRPN SOX11 SOX4 SPINT2 SPOCK1 SPOCK2 SPON2 SRP14 SSTR2 ST18 STMN1 STMN2 STMN4 SV2B SVBP SYT11 TAGLN3 TBCB TCEAL7 TERF2IP THSD7A TLCD3B TMEM169 TMSB10 TMSB4X TMTC2 TRH TSPAN13 TSPAN7 TTC9B TUBA1A TUBB TUBB2A TUBB2B TUBB3 UBC UBE2E3 UBE2QL1 UCHL1 VAMP2 XKR4 YWHAG YWHAH YWHAQ ZNF428
Column: 41467_2023_44300_MOESM5_ESM.xlsx-Sheet1-Riemondy_C2
Caption: molecular subtype, we generated a signature of 100 marker genes (see Methods) (Supplementary Data **2**)  Supplementary Data 2

Genes (83): ADAMTS6 ADGRV1 AKAP13 ANTXR2 BARHL1 BOC CARMIL1 CCDC88C CCND2 CDK6 CENPF CENPK COL21A1 COL25A1 CRYBG3 CYYR1 DCDC1 DDAH2 DGKB DLL3 DPY19L3 EDA EPB41L4A ETV6 EZR FBXL7 FLRT2 FSTL4 GAB1 GLI2 GLI3 GPC6 GULP1 H1-3 HES6 HMGB2 HS3ST5 IGFBP5 IGFBPL1 INSM1 KCNT2 LAMA2 LTC4S MDFIC MDK METRN MGP MYO16 NCALD NDST3 NTN1 PAX3 PAX6 PCBP3 PDE1C PDGFC PDLIM3 PLCH1 PLPPR1 PLXNB2 PPP1R17 PPP2R2C PREX1 PRKD1 PRLR PTPRK RAB26 RHOBTB3 RND3 ROR1 RPS20 RYR3 SDC2 SEZ6L SFRP1 SLC8B1 SOX5 SP5 SPNS2 STARD13 STUM ZEB1 ZEB2
Column: 41467_2023_44300_MOESM5_ESM.xlsx-Sheet1-Human_GCP
Caption: molecular subtype, we generated a signature of 100 marker genes (see Methods) (Supplementary Data **2**)  Supplementary Data 2

Genes (82): AFAP1 ANTXR2 CARMIL1 CDK6 CERKL CLSTN2 CYYR1 DACH1 DCDC1 DDAH2 DPY19L3 EBF3 EFNA5 EGFR ELAVL2 ELAVL4 EPB41L4A EZR FBXL7 FSTL4 GAB1 GABRA2 GNG4 GPC6 GRIN2B HLA-A HS3ST5 HUNK INSM1 KCNC2 KCNJ6 KCNQ3 KLHL29 LRFN5 LURAP1L MAB21L1 MGAT4C MGP MYO16 NCALD NHLH1 NHLH2 NKAIN1 NKAIN3 NTN1 NTN4 PAM PARM1 PAX6 PCBP3 PDE1C PDE9A PDLIM3 PELI2 PHF20L1 PLPPR1 PLXDC2 PPP1R17 PRDM8 PRICKLE2 PRKCA PRKD1 PRLR PTPRK RBFOX3 RCN1 RIN2 ROR1 RYR3 SCARB2 SEMA6A SEMA6D SEZ6L SH3GL2 SLC24A3 SOX5 ST18 ST6GAL2 SV2B TSPAN18 ZEB1 ZIC1
Column: 41467_2023_44300_MOESM5_ESM.xlsx-Sheet1-Human_GC-diff1
Caption: molecular subtype, we generated a signature of 100 marker genes (see Methods) (Supplementary Data **2**)  Supplementary Data 2

Genes (82): ARPP21 BRINP1 BRINP3 CADPS2 CBLN1 CDH7 CHRM3 CHST9 CLSTN2 CNTN5 CNTNAP5 COL25A1 CSMD3 DCDC1 DOCK10 DOK6 DSCAM DSCAML1 EFNA5 EPB41L4A EPS8 ESRRG FABP7 FGF5 FRMPD4 FSTL4 GABRA2 GALNTL6 GPC6 GRIN2B GRM5 GULP1 HCN1 HS3ST4 KCNB2 KCNC2 KCNJ3 KLHL29 LRRTM4 LUZP2 NCAM2 NECTIN3 NYAP2 PAM PAX6 PCDH11X PCDH15 PCDH7 PCSK5 PDE1C PELI2 PLPP4 PRDM8 PRICKLE1 PRKCA PRKCB PRKD1 RELN RERG RGS6 RYR3 SATB2 SEMA3C SEMA6D SEZ6L SHROOM3 SIPA1L2 SLC8A1 SOX5 SPHKAP ST18 SYNJ2 TLL1 TMEFF2 TSHZ2 UNC13C ZBTB18 ZIC2 ZMAT4 ZNF385B ZNF804B ZNRF2
Column: 41467_2023_44300_MOESM5_ESM.xlsx-Sheet1-Human_GC-diff2
Caption: molecular subtype, we generated a signature of 100 marker genes (see Methods) (Supplementary Data **2**)  Supplementary Data 2

Genes (94): ABLIM1 ADAMTS18 ALS2 ARHGAP29 ARPP21 BEND6 BMPER CA10 CA4 CADPS2 CAMK2B CAMKK2 CBLN1 CBLN3 CDH22 CDH7 CHGB CLU CRTAM CRYM DAB2IP DGKG DIRAS2 DYNC1I1 EEF1A2 ENO2 ETV1 EXPH5 FAT2 GABRA1 GABRA6 GABRB2 GABRD GPR158 GPRIN3 GRIN2A GRM1 GRM4 HPCAL1 HS3ST1 IGSF21 IL16 IQSEC3 KCNC1 KCND3 KCNJ3 KCNK1 KLHL3 MAP7 MEGF11 MGLL MICAL2 MTCL1 NEBL NHSL2 NR3C1 PDE3A PHYHIP PKIB PRNP PRR16 PTPRR RAB37 RBFOX3 RIT2 SCN1B SCN2A SEL1L3 SHISA8 SLC17A7 SLC35F4 SLIT3 SNAP25 SPHKAP ST8SIA5 SV2B SVEP1 SYNPR SYT4 TENM1 TLL1 TMEM178A TMEM266 TRHDE TUBB4A UNC13C UNC80 VSNL1 VWC2 WSCD2 ZBTB18 ZFYVE28 ZIC4 ZNF385B
Column: 41467_2023_44300_MOESM5_ESM.xlsx-Sheet1-Human_GC-defined
Caption: molecular subtype, we generated a signature of 100 marker genes (see Methods) (Supplementary Data **2**)  Supplementary Data 2

Genes (190): A4GALT AASS ACAA2 AHNAK ALDH1A3 AMER2 ARC ARHGEF7 BOC C12orf57 C1orf54 CALR CBX5 CCNB1IP1 CCND1 CCS CDC42EP4 CDK6 CHGA CIB1 COL21A1 CRACR2B CRIP2 CRYAB CRYBG3 CSNK1E CXCR4 DCC DDIT4 DIO2 DLL3 DMRTA1 DNAJB1 EDNRB EEF1A1 EEF1B2 EEF1D EIF3D EIF3E EMP3 EXOC3L1 FAP FKBP10 FOS FOXS1 GAB1 GLUL GNG5 HAP1 HES6 HEY1 HHIP HIBADH HIGD2A HLA-E HNRNPA1 HSD11B2 HSP90AB1 HSPA1B HSPA5 HSPD1 HSPE1 IGFBP5 JUN KRT17 LAMA2 LDHB LRATD1 LTC4S METRN MFAP4 MGLL MGP MIMS2 MLEC MTHFD2 MYCL MYCN NAP1L1 NEUROD4 NFE2L3 NPM1 NRIP2 NSA2 NTRK3 PDLIM3 PDLIM5 PGM1 PIRT PLIN3 PREX1 PTCH1 PTGDS PTPRK RAB26 RACK1 RASD1 RFTN2 RFXANK RHOB RHOBTB3 RHOJ RIOX2 RNF7 RPL10 RPL10A RPL11 RPL12 RPL13 RPL13A RPL15 RPL17 RPL18 RPL18A RPL19 RPL21 RPL22L1 RPL23 RPL24 RPL26 RPL27A RPL28 RPL29 RPL3 RPL32 RPL35A RPL36 RPL39 RPL4 RPL41 RPL5 RPL6 RPL7 RPL7A RPL9 RPLP0 RPLP1 RPS11 RPS12 RPS13 RPS14 RPS15 RPS15A RPS16 RPS18 RPS19 RPS2 RPS23 RPS24 RPS25 RPS26 RPS27 RPS27A RPS28 RPS29 RPS3 RPS3A RPS4X RPS5 RPS6 RPS7 RPS8 RPS9 RPSA RSL1D1 SCX SDC2 SEMA7A SERPINF1 SFRP1 SH3BGRL SLC8B1 SOX2 SPHK1 SPNS2 ST13 SULT1C4 TCF7L2 TENT5A TKT TLE2 TPM2 TSPO URI1 VIM VSTM4 WASF2 ZEB2 ZFP36L1 ZNF721
Column: 41467_2023_44300_MOESM5_ESM.xlsx-Sheet1-MBEN-Cell_2
Caption: molecular subtype, we generated a signature of 100 marker genes (see Methods) (Supplementary Data **2**)  Supplementary Data 2

Paper: PMC10774283 (part 1 of 2)
